Paper: PMC12606100
Gene lists read by software from the paper's tables and supplementary files (Rummagene). Names were converted to human gene symbols, whatever the organism studied; row order is not kept.

Column: 41467_2025_65441_MOESM1_ESM.pdf-1-Primary_antibodies
Genes (8): SAT1, MAPK8, ODC1, KEAP1, PAOX, JUN, ACTB, SMOX
